Gene lists read by software from the paper's tables and supplementary files (Rummagene). Names were converted to human gene symbols, whatever the organism studied; row order is not kept.

Genes (17): ACTR10, CASP6, CISD2, CKLF, GALC, GCM1, L1TD1, LAPTM4B, MKI67, MRPL21, NIPSNAP2, NUDT6, PRDM4, TRPV1, TSLIG3B, WDCP, ZNF777
Column: genes-15-00801.nxml-Table_1-Gene

Paper: PMC11202621
